Paper: PMC7394067
Gene lists read by software from the paper's tables and supplementary files (Rummagene). Names were converted to human gene symbols, whatever the organism studied; row order is not kept.

Column: peerj-08-9542-s002.xlsx-raw_data-Target_Name
Caption: qPCR raw data  Click here for additional data file
Genes (10): ACACA, CD36, DGAT1, FASN, ISG15, PLIN2, PSMG1, RPS29, SCD, VPS28
